Source: Rummagene, which extracts columns of genes from supplementary tables. Genes are given as human symbols even where the study used another organism, and not in the table's order.

Genes (41): ACACA, ACACB, ACSL1, ACSL3, ACSL4, ACSL5, ACSS1, ACSS2, AGPAT1, AGPAT2, AGPAT3, AGPAT4, CD36, CPT1B, CPT2, CRAT, ELOVL1, ELOVL4, ELOVL5, ELOVL6, FABP3, FADS1, FADS2, FADS3, FASN, INSIG1, LPCAT1, LPGAT1, LPL, MLYCD, PLA2G4C, PNPLA8, SCAP, SCD5, SLC25A20, SLC27A1, SLC27A3, SLC27A4, SLC27A6, SREBF1, SREBF2
Column: v1.xml-Table_1-Gene

Genes (5): ACSL1, ACSL3, AGPAT3, MLYCD, SLC27A6
Column: v1.xml-Table_3-Gene

Paper: PMC3422654
